Paper: PMC12016182
Gene lists read by software from the paper's tables and supplementary files (Rummagene). Names were converted to human gene symbols, whatever the organism studied; row order is not kept.

Column: 12935_2025_3775_MOESM1_ESM.xlsx-Sheet1-Human_R-loop_related_genes
Genes (1182): AARS1, AATF, ABCE1, ABCF1, ABCF2, ACACA, ACADVL, ACAP1, ACAT1, ACIN1, ACLY, ACO2, ACP1, ACTB, ACTR3, ADAR, ADARB1, ADARB2, AGK, AGO2, AGPS, AHCTF1, AHCY, AHNAK, AHSA1, AICDA, AIFM1, AIMP1, AIMP2, AIRIM, AKAP17A, AKR1B1, AKR1B15, ALDH18A1, ALDOA, ALKBH2, ALKBH3, ALYREF, ANKHD1, ANKRD17, ANXA2, ANXA6, AP2A1, AP2B1, AP2M1, AP3B1, AP3D1, APEX1, API5, APOBEC3B, APOBEC3C, APOBEC3D, APOBEC3G, AQR, ARCN1, ARF1, ARF3, ARF4, ARGLU1, ARHGAP17, ARHGAP4, ARHGEF1, ARHGEF2, ARPC2, ASCC3, ASNS, ATAD3A, ATAD5, ATIC, ATM, ATP2A2, ATP5F1A, ATP5F1B, ATP5F1C, ATP5MG, ATP5PB, ATP5PD, ATP5PO, ATR, ATRX, ATXN2, AURKA, AURKB, BAZ1B, BAZ2A, BCLAF1, BLM, BMS1, BOP1, BRCA1, BRCA2, BRD2, BRD4, BRD7, BRD9, BRIX1, BUB3, BUD31, C1QBP, C1orf35, CACYBP, CAD, CAND1, CANX, CAP1, CAPRIN1, CAPZA1, CAPZB, CARM1, CBX3, CBX5, CBX8, CCAR1, CCAR2, CCDC124, CCDC137, CCDC47, CCDC59, CCDC86, CCNT1, CCT2, CCT3, CCT4, CCT5, CCT6A, CCT7, CCT8, CDC40, CDC5L, CDC73, CDCA7, CDCA8, CDK1, CDYL, CDYL2, CEBPZ, CENPA, CENPC, CENPV, CFL1, CGAS, CHAF1B, CHD4, CHEK1, CHEK2, CHERP, CHLSN, CHTOP, CIRBP, CKAP5, CLASP1, CLIC4, CLINT1, CLIP2, CLTC, CLUH, CMAS, COIL, COPA, COPB1, COPB2, CORO1A, CORO1C, CPSF1, CPSF7, CRNKL1, CRYZ, CS, CSDE1, CSE1L, CSNK1A1, CSNK2A1, CSNK2A2, CTCF, CTPS1, CUL3, CUL4A, CWC25, CYFIP2, DAP3, DARS1, DAZAP1, DCAF13, DDB1, DDB2, DDOST, DDX1, DDX11, DDX17, DDX18, DDX19B, DDX21, DDX23, DDX24, DDX27, DDX31, DDX39A, DDX39B, DDX3X, DDX3Y, DDX41, DDX43, DDX46, DDX47, DDX49, DDX5, DDX50, DDX52, DDX54, DDX56, DDX6, DECR1, DEK, DENND3, DHX15, DHX16, DHX29, DHX30, DHX33, DHX36, DHX37, DHX38, DHX9, DIAPH1, DIMT1, DIS3, DIS3L, DKC1, DNAJA1, DNAJA3, DNAJC13, DNAJC2, DNAJC8, DNMT1, DNMT3B, DNTTIP2, DOCK10, DOCK2, DOCK8, DPYSL5, DRG1, DROSHA, DSG1, DSP, DYNC1H1, EBNA1BP2, EEF1A1, EEF1B2, EEF1D, EEF1G, EEF2, EEFSEC, EFTUD2, EHD1, EHD4, EIF2AK2, EIF2B4, EIF2D, EIF2S1, EIF2S2, EIF2S3, EIF2S3B, EIF3A, EIF3B, EIF3C, EIF3D, EIF3F, EIF3I, EIF3L, EIF4A1, EIF4A2, EIF4A3, EIF4G1, EIF4G2, EIF5A, EIF5A2, EIF5AL1, EIF5B, EIF6, ELAVL1, EMC1, EMD, EMG1, EML4, ENDOG, ENO1, EPHB6, EPPK1, EPRS1, EPS8, ERCC4, ERCC5, ERCC6, ERCC6L2, ERH, ESYT1, ETF1, EWSR1, EXOG, EXOSC10, EXOSC3, EXOSC4, EXOSC6, EXOSC9, EZR, FAM120A, FAM120B, FANCA, FANCD2, FANCG, FANCI, FANCL, FANCM, FARSA, FARSB, FASN, FBL, FBXO31, FCF1, FEN1, FIP1L1, FKBP3, FKBP4, FLG2, FLII, FLNA, FMC1, FMNL1, FMR1, FN1, FNBP1, FRG1, FSCN1, FTSJ3, FUBP1, FUBP3, FUS, FXR1, G3BP1, G3BP2, GADD45A, GAPDH, GAR1, GARS1, GART, GCN1, GEMIN5, GFPT1, GIGYF2, GLE1, GNAI2, GNAI3, GNB1, GNB2, GNL2, GNL3, GNL3L, GOLGA2, GPATCH4, GRSF1, GRWD1, GTF2B, GTF2F1, GTF2I, GTPBP4, H1-0, H1-1, H1-10, H1-2, H1-3, H1-5, H2AC11, H2AC12, H2AC14, H2AC18, H2AC20, H2AC25, H2AC4, H2AC6, H2AC7, H2AJ, H2AX, H2BC1, H2BC12, H2BC13, H2BC14, H2BC15, H2BC18, H2BC5, H2BC9, H3C15, H4C1, H4C8, HADHA, HADHB, HARS1, HBS1L, HCFC1, HDAC1, HDAC2, HDAC8, HDLBP, HEATR1, HELLS, HLA-A, HLA-DQB1, HLA-DRB1, HMGB1, HMGB2, HMGN2, HMGN3, HNRNPA0, HNRNPA1, HNRNPA1L2, HNRNPA2B1, HNRNPA3, HNRNPAB, HNRNPC, HNRNPCL1, HNRNPD, HNRNPDL, HNRNPF, HNRNPH1, HNRNPH2, HNRNPH3, HNRNPK, HNRNPL, HNRNPLL, HNRNPM, HNRNPR, HNRNPU, HNRNPUL1, HNRNPUL2, HP1BP3, HRAS, HRNR, HSD17B12, HSD17B4, HSP90AA1, HSP90AB1, HSP90B1, HSPA1A, HSPA4, HSPA5, HSPA8, HSPA9, HSPB1, HSPD1, HSPH1, HUWE1, HYOU1, IARS1, IDH2, IFI16, IGF2BP1, IGF2BP3, IK, ILF2, ILF3, IMMT, IMP3, IMP4, IMPDH2, INCENP, INO80, INPP5D, IPO5, IPO9, IRF4, ISG20L2, KARS1, KAT8, KCNK1, KDM6B, KHDRBS1, KHSRP, KIF22, KIF23, KIF2A, KIF5B, KIFC1, KMT2A, KNOP1, KPNA2, KPNB1, KPRP, KRAS, KRI1, KRR1, KTN1, LARP1, LARP4B, LARS1, LBHD1, LBR, LCP1, LDHA, LETM1, LIG3, LLPH, LMNA, LMNB1, LMNB2, LOC102724334, LONP1, LRPPRC, LRRC47, LRRC59, LSM14A, LSP1, LTV1, LUC7L2, LUC7L3, LYAR, MACF1, MACROH2A1, MAGOH, MAGOHB, MAK16, MAP1S, MAP4, MAP4K1, MAPRE1, MARS1, MAT2A, MATR3, MBD2, MBNL1, MCM2, MCM3, MCM4, MCM5, MCM6, MDC1, MDM2, MDM4, ME2, MED19, MEPCE, METAP2, METTL3, METTL8, MFAP1, MKI67, MND1, MNDA, MORF4L1, MOV10, MPG, MPHOSPH10, MRE11, MRPL12, MRPS7, MRTO4, MS4A1, MSH2, MSH3, MSH6, MSN, MTA2, MTDH, MTHFD1, MTHFD1L, MTREX, MYBBP1A, MYCN, MYH9, MYL12A, MYO1C, MYO1E, MYO5A, MYO9B, NAA25, NACA, NAP1L1, NAP1L4, NARS1, NAT10, NCAPD2, NCAPG, NCAPH, NCBP1, NCF1, NCF2, NCKAP1L, NCOA5, NDUFA9, NDUFS1, NDUFS2, NFAT5, NFKB1, NFKB2, NGDN, NHP2, NIFK, NKAP, NKAPL, NKRF, NLE1, NLRP3, NMT1, NOC3L, NOC4L, NOL10, NOL11, NOL12, NOL6, NOL7, NOLC1, NONO, NOP10, NOP16, NOP2, NOP53, NOP56, NOP58, NOP9, NOSIP, NPM1, NPM3, NRAS, NSA2, NSD2, NSUN2, NSUN5, NUCKS1, NUCLEOLIN, NUDC, NUFIP2, NUMA1, NUP133, NUP155, NUP205, NUP210, NUP214, NUP54, NUP58, NUP62, NUP93, NUP98, NVL, NXF1, OAS3, OGG1, OTUD6B, P4HB, PA2G4, PABPC1, PABPC4, PAF1, PAFAH1B3, PAICS, PAK1IP1, PARP1, PARP2, PCBP1, PCBP2, PCBP3, PCF11, PCNA, PDCD11, PDIA3, PDIA5, PDIA6, PDS5A, PDS5B, PEG10, PES1, PFKL, PFKP, PFN1, PGAM1, PGAM2, PGAM5, PGK1, PHB1, PHB2, PHF2, PHF5A, PHF6, PHGDH, PHIP, PIF1, PINX1, PIP4K2A, PIP5K1A, PKM, PLCG2, PLD1, PLEC, PLEKHO1, PLRG1, PMS1, PNKP, PNN, PNO1, PNPT1, POLB, POLD1, POLDIP3, POLR1A, POLR1F, POLR1G, POLR2A, POLR2B, POLR3A, POLR3G, POM121C, POP1, POT1, PPA1, PPAN, PPIA, PPIB, PPIG, PPP1CB, PPP1CC, PPP1R10, PPP2R1A, PRDX1, PRDX5, PRDX6, PRIMPOL, PRKDC, PRKRA, PRMT1, PRMT5, PRP4K, PRPF19, PRPF3, PRPF31, PRPF4, PRPF40A, PRPF6, PRPF8, PRPS1, PRPS1L1, PRPS2, PRRC2A, PRRC2C, PSIP1, PSMC1, PSMC3, PSMD2, PSMD3, PSMD6, PSME1, PSPC1, PTBP1, PTBP3, PTPN1, PTPN6, PTPRC, PUF60, PUM1, PUM3, PWP1, PWP2, PYCR1, PYM1, QARS1, RAB10, RAB11A, RAB13, RAB15, RAB1A, RAB1B, RAB35, RAB7A, RAB8A, RAB8B, RAC1, RAC2, RAC3, RACK1, RAD1, RAD50, RAD51, RAD52, RAD9A, RAE1, RAI1, RALY, RAN, RANBP2, RAP1A, RAP1B, RARS1, RASAL3, RAVER1, RB1, RBBP4, RBBP6, RBBP7, RBM10, RBM12B, RBM14, RBM15, RBM22, RBM25, RBM26, RBM27, RBM28, RBM3, RBM34, RBM39, RBM4, RBM4B, RBM5, RBM8A, RBMX, RBMX2, RBMXL1, RCC2, RCL1, RDX, RECQL, RECQL4, RECQL5, REXO4, RFC1, RFC3, RFC4, RFC5, RFTN1, RIGI, RIOX1, RNASEH1, RNASEH2A, RNASEH2B, RNASEH2C, RNF168, RNF2, RNF213, RNGTT, RNPS1, RPA1, RPA2, RPA3, RPF1, RPF2, RPL10A, RPL11, RPL12, RPL13, RPL13A, RPL15, RPL17, RPL23, RPL23A, RPL24, RPL26, RPL27, RPL3, RPL30, RPL38, RPL4, RPL5, RPL6, RPL7, RPL7A, RPL9, RPLP0, RPLP2, RPN1, RPN2, RPRD1B, RPRD2, RPS10, RPS11, RPS12, RPS13, RPS14, RPS15, RPS15A, RPS16, RPS17, RPS18, RPS19, RPS2, RPS24, RPS25, RPS27A, RPS3, RPS3A, RPS4X, RPS5, RPS6, RPS7, RPS8, RPS9, RPSA, RRBP1, RRP1, RRP12, RRP15, RRP1B, RRP7A, RRP8, RRP9, RRS1, RSBN1, RSL1D1, RSL24D1, RTCB, RTEL1, RTRAF, RUVBL1, RUVBL2, SAFB, SAFB2, SAMD9, SAMHD1, SAP130, SARNP, SARS1, SART1, SART3, SCAF1, SCYL1, SCYL2, SEM1, SENP3, SEPTIN1, SEPTIN2, SEPTIN6, SEPTIN7, SEPTIN9, SERBP1, SERPINB9, SET, SETX, SF1, SF3A1, SF3A3, SF3B1, SF3B2, SF3B3, SF3B6, SFPQ, SFXN1, SH3KBP1, SIN3A, SIRT7, SKIC2, SKIC3, SLC25A11, SLC25A12, SLC25A13, SLC25A3, SLC25A5, SLC25A6, SLC45A2, SLIRP, SLTM, SLU7, SMAP2, SMARCA2, SMARCA4, SMARCA5, SMARCAL1, SMARCC1, SMC1A, SMC3, SMC4, SMC6, SMCHD1, SMN1, SMNDC1, SMU1, SND1, SNIP1, SNRNP200, SNRNP40, SNRNP70, SNRPA1, SNRPB, SNRPC, SNRPD1, SNRPD2, SNRPD3, SNRPE, SNRPF, SNRPG, SNRPN, SNU13, SNW1, SON, SP1, SP110, SPOUT1, SPTAN1, SPTBN1, SQSTM1, SRBD1, SRP14, SRP68, SRP72, SRP9, SRPK1, SRPK2, SRPRA, SRPRB, SRRM1, SRRM2, SRSF1, SRSF10, SRSF11, SRSF2, SRSF3, SRSF4, SRSF5, SRSF6, SRSF7, SRSF9, SSB, SSBP1, SSRP1, STAG1, STAG2, STAT1, STAU1, STAU2, STIP1, STK10, STOML2, STRAP, STRBP, STT3A, STT3B, SUPT16H, SUPT5H, SUPT6H, SUPV3L1, SURF6, SUV39H1, SYNCRIP, TAF15, TAOK3, TAP1, TARBP2, TARDBP, TARS1, TARS3, TBC1D10B, TBL3, TCEA1, TCERG1, TCOF1, TCP1, TDRD3, TENT4B, TERF1, TERF2, TFAM, TFG, TFRC, THOC1, THOC2, THRAP3, THYN1, TIAL1, TLN1, TMEM214, TMPO, TNFAIP2, TNIK, TNRC6B, TOP1, TOP2A, TOP2B, TOP3B, TP53, TPI1, TPR, TPX2, TRA2A, TRA2B, TRAF1, TRAIP, TRAP1, TRDMT1, TREX1, TRIM25, TRIM26, TRIM28, TRIP4, TRMT2A, TSLIG3A, TSLIG3B, TSR1, TTF1, TUBA1B, TUBB, TUBB4B, TUBG1, TUFM, TXLNA, U2AF1, U2AF2, U2SURP, UBA1, UBAP2, UBAP2L, UBE2B, UBTF, UFL1, UHRF1, UPF1, UPF3B, UQCRC2, USP10, USP36, USP39, USP42, USP7, UTP11, UTP14A, UTP15, UTP18, UTP23, UTP4, UTP6, VAPA, VARS1, VASP, VCP, VDAC1, VDAC2, VDAC3, VIM, VRK1, WARS1, WAS, WASF2, WDR12, WDR3, WDR33, WDR36, WDR43, WDR46, WDR55, WDR6, WDR74, WDR75, WRN, XAB2, XPO1, XRCC5, XRCC6, XRN1, XRN2, YARS1, YBX1, YBX3, YLPM1, YTHDC1, YTHDC2, YTHDF2, YTHDF3, YWHAE, YWHAG, YWHAQ, YWHAZ, ZBTB24, ZC3H11A, ZC3H15, ZC3HAV1, ZCCHC17, ZFR, ZMYND11, ZNF207, ZNF280C, ZNF326, ZNF346, ZNF512, ZNF593, ZNF598, ZNF616, ZNF668, ZNF800, ZPR1
